Paper: PMC9563267
Gene lists read by software from the paper's tables and supplementary files (Rummagene). Names were converted to human gene symbols, whatever the organism studied; row order is not kept.

Column: cells-11-03058.nxml--Hsap
Genes (18): CCNK, CFDP1, CETN1, DPF1, MAPK1, TACC1, TSHZ1, ARHGAP18, IFT20, CSNK2A1, TRRAP, DYNLRB1, CCP110, HASPIN, SLMAP, RAD21, CSTF3, DCLK1
